Paper: PMC12143330 (part 1 of 2)
Source: Rummagene, which extracts columns of genes from supplementary tables. Genes are given as human symbols even where the study used another organism, and not in the table's order.

Column: mmc6.xlsx-Sheet1-List_of_genes_enriched_in_different_tissue_types
Genes (1869): GRXCR1 LHB ADH7 ACSS2 EMILIN3 HSPB6 CCDC80 MEP1A HPD F5 CDH16 ASB12 RBMXL2 APOC4 SLC28A2 TMEM225 CR1L FHDC1 RNASE8 OR51G2 HTR1F ACSM1 TBX1 PNPLA1 LYG2 CLUL1 CA9 FAM163A RD3L PLIN1 TEX51 LRRC31 HTR6 AK4 TNFRSF9 HLX PHKG1 SPACA7 GLYCTK PLA2G4E UTF1 TAS2R16 SCGB1A1 ABRA CASP7 KLK5 KREMEN2 BECN2 HEPACAM2 MYF6 FCAMR COL3A1 PLPPR4 BEGAIN TBX15 EGFL6 KCNT2 NXF3 ACOX2 TMEM72 SNX29 CD109 RYR2 SMIM41 CPNE6 CIB3 AARD AK7 MTARC1 SLC22A13 AMPD3 SLC26A4 COL6A5 CSGALNACT1 AK5 CXCL17 CPT2 NCKAP5 PPP2R1B TECRL IRAG2 LIPI ANO9 KCNK4 EVC HPCA KCNS1 DMRT1 CTRL REG1B VSX2 MCEMP1 NOTO OR51B5 KBTBD8 CFI TRIM15 UGT1A7 RAPSN SERINC2 KRT16 GAPT PAQR5 ASGR2 SIT1 CFAP144 SLC17A7 SEMA5B DNAH3 RTN4RL2 TDRD9 MCAM SIDT1 ZBED2 TEX48 CCL20 MTTP FUT4 ACSM2B NCR2 HSD17B12 KRT20 MMP12 FGA SLCO4C1 DUSP9 BSND DGKZ LMCD1 CHP2 SGSM2 SERPINF2 TCL1A SERPINA4 CILP2 P2RY10 SLC5A8 SLC36A2 DUSP29 C8A TLX1 CD3D HTR1E TMEFF2 ARHGEF15 TMEM200A CACNG6 TMEM45B SLIT1 GATA5 OR51M1 KLHL33 EGF HES2 CA5B LMX1B CARTPT ATP6V0A4 ATP6V0D2 LRIT3 WFDC5 SLC22A8 VSIG2 RUBCNL RTP5 B3GNT6 PTGES3L ANGPTL8 PDZK1IP1 ASPA SELL ASIC4 DEFB116 OIT3 INSM2 APOBEC1 KLHL41 RTKN2 RHCG SLC17A2 QRFP LGALS2 CLIC3 ADM2 ALOX5 BPHL YDJC SYN2 KLRB1 AGTRAP AIM2 SLC16A9 TGM7 HS3ST3A1 CDX2 AKR1A1 FGF21 GATA2 HTR1A ARG1 TMEM233 TMEM158 IL17A PIMREG DEFB114 SORD PRLH MRM3 CBLN1 ERVFRD-1 RIN1 RIPPLY3 DEGS2 IL5RA TMEM163 REN CFAP47 TNFSF10 HACD2 ARL13A LRRC10B SLC47A2 ANKRD50 SMIM24 GABRA6 TBR1 RBP5 NOTUM INAVA TRHDE LHCGR HIGD1C SMCP SYCN FCRL1 SUN5 PHOX2A ABCG8 EYA4 GSDMB IRX5 TRPV4 PLA2G2A SPRR3 MINAR2 WFDC11 RADX KLRF2 TECTB NOX1 TMOD4 GBX2 CRNN HMGA2 ANKRD2 SAA4 KRTCAP3 HHLA2 EHHADH RXFP3 OTOGL HHLA1 DEFB123 SLC46A2 PCP4 DEFB115 ERP27 OR52B6 ISX SPATA18 CPB1 SLC15A1 NUTM2F SLC16A12 ITIH6 GPRC5A RAMP2 KRT40 SLC26A3 SPTA1 CAV1 TACR2 OPTC COL1A2 RS1 PNMA6E TMPRSS11F HOXB9 GALNT16 FABP2 P2RY13 S100A5 SYT17 HSD17B3 PPP1R3A CES2 C5 AGBL1 NID2 FAM216B ACTA1 IZUMO3 SHOC1 ADGRG2 SLC22A6 BTK SERPINB12 CPS1 ARSI BEST4 PCDH20 GML DRD3 NRAP CDC20B REG4 MUC20 ACTBL2 ECE1 CLTRN IHO1 APELA CORO6 NLRP5 CKM ABCG2 SMIM32 RBP2 CORO2A BDNF HRG LRP2 TSKU MYF5 RASL12 HSD11B2 ANKRD60 SHH TENT5D SDCBP2 SLCO2A1 IAPP DBN1 LALBA PRKAR2B KCNA10 OPRK1 SEMA6C MFRP PADI3 ADSS1 KRT84 RDH10 FAM181A GALNT11 GMDS TNNI1 LARGE2 FXYD4 SCGB3A1 DMRTA2 SLC8A1 TLR10 CASQ1 OLR1 BMP10 CTAGE1 CLEC9A ACSF2 MARCOL HDAC7 DEFB112 PLD5 KRT19 GALR1 ANKRD22 SAG TWIST2 LRRC66 ART4 CFHR5 CLCN1 MYOT CD28 TBC1D26 TMEM278 NEFH NEUROG3 ADAMTS7 HTR1D CCL13 TCL1B UBXN10 HAAO SORCS1 TPRX1 SPACA3 IL24 LRRC20 ACLY SPTLC3 APOC3 FGF6 PHOX2B ARHGEF26 IDO2 CIMAP1D LRRC30 CIBAR2 PYDC5 CST6 AOC1 TMC2 INSRR TNFAIP6 NOX4 CFAP161 MS4A1 STK32B CD79A IGFLR1 RHBG ACVRL1 TPM3 SERPINB2 ORM1 CASP5 SLC5A1 GPR157 SCN5A CCL18 ABCG5 EN1 LRRC36 SLC51B GIP P2RY4 CIMIP2A KRT3 OXER1 PSD FXR1 FAM162B FXYD2 IQCF3 TRIM10 GPX2 C9 BRDT FFAR2 BMPR2 SACK1D SULT2B1 LYPD8 FMR1NB TOGARAM2 RBP7 BNIP5 DMRTB1 PRR4 BCAM TSPAN19 STRA6 SDR42E2 DRC12 TRABD2B TEX52 LGMN CRYGN ZNF831 PIP PASD1 TBC1D2 SEC14L3 PIGR ANKDD1B CNGA2 PLCZ1 OPN4 IL22RA2 FHL3 ART1 CIDEC EGFL7 DNAL4 ALOX12B DEFB132 FEM1A TNNI2 FGF3 RTP2 APOA4 PTGIR NIBAN3 FAM81B CAPN13 MBL2 CA5A CHST13 TSPAN1 ADGRG7 GRID2IP DOC2A CNN1 CCDC190 SULT2A1 EXD1 MORN5 PLA2G4D TRARG1 SLC28A3 ADGRL2 TULP1 MMP27 CXCL1 PHOSPHO1 ADRA2C LPL SPDEF CD22 MILR1 ETNK2 GGH PRR32 SLCO5A1 PLEKHG6 TMEM54 CCL28 SCN4A KLHL6 LBX1 LPCAT1 ALPK3 SOX14 BLK KCNG3 ACTN3 KLHL40 LACTB2 HELT ONECUT3 ALDH3B1 TXNDC8 LGALS7 SMTNL1 CBLL2 TTC36 TBX4 GCM1 H1-1 TMEM207 TMEM74B ATP4B STOML3 NUAK1 ITGAD SERPINA6 OTOP2 ADAMTS16 ACE2 FRG2C SERPIND1 GRIN2D NHLH1 USP29 GPR174 SLC27A6 TSPAN16 PRR7 TMPRSS3 LY6L PYGM RASAL1 LIPH BANK1 PDE3A GPR87 TFAP2D RSPH6A LRRN4CL IGF1 TCN1 C1QL2 CPLX4 GGT1 NPNT SFTPC SLC10A2 CRH CD180 SKOR2 AMACR KRT78 SHMT1 TPM2 SERPINB5 GYG2 IQCF5 ALPL VNN2 ARR3 B3GNT3 IRX2 TMEM236 ERN2 CRYL1 MS4A10 TSSK3 KRT8 ALOX15B CSF3 CXCL14 VSTM2L PAX5 KPNA7 ESR2 SMCO3 STPG2 CLPSL1 DPRX PLAUR PRAP1 RETN IL17RE SLN LRRC69 GDF7 ASPG PRX LILRA5 AGAP2 PDLIM3 CHRDL1 TM4SF19 CTNNAL1 KCTD4 FOXA3 DISP3 ENO3 CA13 RTN4R TLR9 VTCN1 EMP2 HMX3 MRO SCRN2 CD93 PLAAT1 CLPS CRP NEB ELOVL5 GALNT8 ZMYND19 FAM163B ELOVL6 SERPINE1 GATA4 ECM2 GLDC SLC5A10 COL8A1 FHOD3 OBSCN SPMIP9 ANXA10 IQGAP3 CDH5 KRT24 DIO1 TMEM253 TAL1 WFDC12 SNCG AKR1B10 KRT7 PERCC1 PLN TFAP2B C1QL3 TSKS FOLR1 FAM151A PRR15 F2RL2 KLHL34 LIN28A LACRT TM4SF20 OSTN AFM SLC34A1 UTS2B TMEM100 CEACAM3 KCNN1 EPN3 MARCO APOA1 PDCD1LG2 REP15 ADAD1 GARIN6 BPIFA1 KNG1 AICDA UPB1 PCK1 LSMEM1 FBP2 UCP1 NOS1 AGL ACOT12 GADL1 UNC93A AWAT2 MEGF6 B3GNT5 GUCA2A NTN5 PAX9 CRYBG2 LTBP2 TRIM31 XPNPEP2 SYT8 CD48 CLDN18 TYR PCOLCE2 DUOX2 NIPAL1 ZPBP2 PANK3 CACNG1 PLPPR2 SLC34A3 FAM9C SLC12A3 PCSK1 TCF7L2 APOB SMIM22 FOXA2 FGF19 MGARP ZNF556 LGALS4 IFNE GC PDC CLDN10 ESAM OTUD1 HABP2 UBTFL1 BBOX1 PNPLA2 SPDYA FCRL5 UGT1A1 PRKAG3 LAMB4 HOXB8 PROC AMPD1 ALS2CL MYOG SLC3A1 TAAR1 GLOD5 SERHL2 GCGR ISLR2 MMP20 CDHR1 ANXA13 SPATA46 DAPP1 CSF2 GCSAM DCAF8L1 SLC22A12 RNASE9 ANHX LIPN PDE6C LHX1 KRT74 TM6SF2 ALDH1L1 GRB7 CLEC4D CPAMD8 HDGFL1 NAALADL1 DSG1 CAPN12 BHMT CTRB2 IL17C AWAT1 CLDN2 MYLK2 PGLYRP4 NPTXR ARSF PCK2 TKTL1 PGM1 MYLK4 FGB TMEM156 MUC3A FAM3D ITGA11 MSMB TTN KL GHRL ADGRF5 AQP5 DUOXA2 LBX2 PPDPFL CA12 ARHGAP15 ODAD2 SYNC ANO7 FCRLA RTP1 KRT33B HPN GCHFR CD37 CNIH2 CDC25C LIPF PKLR DRC11L SERPINC1 TRIM7 LBHD2 IRS4 ICAM5 OTX2 KATNAL2 PKD1L3 JSRP1 SRPX ALDH7A1 MYH3 LDHA CPXM1 LZTS1 FASN RGS21 VGLL2 XYLB SYNDIG1L SLC26A7 TNP1 KERA TIMP3 GPR50 TNNT1 HNF4G TRIM40 TACSTD2 CCDC188 HTR2B LHFPL5 ATP10B GHRHR KRT82 LCN2 PSCA PATJ DBX1 PAX7 BOLL RNF183 SLC34A2 DYDC1 GCK KCTD19 TFCP2L1 KHDC3L GIMD1 LIPE CFAP77 CATIP RHOH TMPRSS11A DEFA1 CDH17 ENOSF1 UCN3 ABCC12 CHRNA4 DAO SLC22A2 CLEC5A TNFSF15 THBS4 ANKRD66 FGD2 ADGRG4 TMEM213 MSS51 SPINK7 PDX1 LYPD1 FAM240A PROKR2 NR1I2 FOXI1 IL21R IVD PADI6 PLA2G2E CLDN19 NMRK1 GPR18 RIDA KCNJ16 IL1R1 CDKL1 APOBEC2 AMDHD1 LYZL6 DNAJB7 MGAM2 CD36 SLC51A CALB1 AADAT PTH2 PGC KIR2DS4 DLEC1 CSH1 DNAJC5G KRT39 ADTRP CALML3 MYL6B SERPINB7 SARDH AMH RTL1 MIOX EPS8L3 CAPS2 DAPL1 WFIKKN2 HAPLN2 BIN1 NTNG1 TMEM114 SLC22A9 TREM1 CTXND1 SFTPA1 MUC1 GABRP SIGLECL1 CETN1 CHRNB3 SLC17A1 ARSJ SHISA8 TFAP2A XKRX SCN3B COL5A2 HOXD10 F13A1 KMO PTPN22 MINDY4B TAS2R9 ASB16 TRPV3 GARIN5B CFHR3 CFAP299 SOX7 TEX26 APOBEC4 CCDC81 EVI2B ENPP3 SLC17A4 RAB3IL1 PECAM1 MEP1B CHIT1 GPX6 MTCL1 SFTPD GATM CIDEA MEIS3 TAS2R10 CCL25 PRH2 BPIFB1 TNFRSF13C SLC22A31 LRRC46 UPP2 MISP TRIM72 ICOS CACNG8 RBPJL CDC42EP5 MYPN STAC3 SCD TOMM34 DNAJC12 GRP LMO1 FCMR SSTR1 INHBC MAGEA10 INSL4 IGFN1 TRPV5 LY86 TYRP1 ARHGEF25 ALDH6A1 ADAMTS20 RGS16 MFAP5 SLC22A11 SPP2 UNC5A ATP6V1B1 REM2 VMO1 CWH43 MUC13 GJB3 KCNJ11 XIRP2 TMEM270 ATF3 TAS2R60 MAB21L2 SIX6 GLIS1 INS COL17A1 ATP4A DAB2 TTLL6 STAB2 DRC7 GPA33 HSD17B2 ACADSB KASH5 SRPK3 FAM110D PLA2G3 CFAP126 TRIM71 DSC2 ACAD11 WFDC9 SLC16A4 ALDH4A1 LMAN1L CALCRL TDO2 LELP1 LRIT2 SLC26A1 MFAP4 DPYSL4 PANO1 SLC7A3 LDLRAD1 SUSD2 SEC14L6 RSPH4A RGS13 DNAAF1 SCLY SPRR4 SLC5A4 GAS1 TIMP4 MYH4 CLCF1 PDLIM7 LPAR6 ERVV-2 CDT1 SPINK6 HMGCL BTLA ATP1B4 SH2D4B C1QA VWA2 UGT1A4 CABP7 ITIH1 NEDD9 GRK5 HRK TCF23 RNF113B SSX2IP UMOD IL1RN PAX8 LHX9 HMCN2 ADAMDEC1 TRIM17 TLR6 OLIG3 NIT2 HTR2A TBX22 SEC14L4 PROZ CDH9 WFDC8 SBSPON CD1A G6PC1 MYH1 MMP17 SAXO1 RGS1 DNAH8 FOXI3 SFRP2 SLC13A2 SERPINA10 RNF39 MMP7 LY6H BARX2 OOEP TAFA3 TMPRSS11D CEL IQCF2 LAMC2 PDE6B RPL39L SLC13A1 MYBPC1 LEP CAPN9 N4BP3 NAA11 TMEM174 TGM6 ATP2A1 UBL4B B3GALT5 COQ8A SFTPB CCKAR ITGA8 ESPNL S100P GPRIN1 NTRK1 ELOVL7 CLCN5 HYDIN TMEM130 NKX6-3 TNNT2 PADI1 TMEM239 HCN4 CHRNB1 FOXA1 AGXT CLSTN2 PPP1R27 SMIM35 NR1I3 MOS TPH1 SHOX2 CNTF LRRC18 CD300E TMEM204 SPATA21 ARL14 EPHA10 ROS1 SLC6A18 PLAU ZACN ALDH8A1 AGXT2 CLEC12A TEX44 RXRG TMEM92 DMBX1 MYOCOS DNAI4 BTNL3 UTS2R KRT27 SLC9A4 ASS1 HMOX1 PAEP GSS PRR27 ZBTB32 CERS3 CCL17 CSNK1A1L RDH8 CLEC10A VRTN CNGB1 ABCA13 ODAD1 NKX2-5 THNSL2 SAA1 S100G PDSS1 FOXD2 EPHX4 HYKK HAO2 GDF10 RENBP MUC5B TINAG KAZALD1 MOGAT2 SLC6A14 TNNI3 RAB27B MUC2 CPA2 TTC24 ANKRD40CL CBLN3 ABHD16B CLDN8 SPIC NIBAN2 KLK1 HGD PI16 NEUROD2 ANGPTL5 MYBPC2 CRYZ SKOR1 BMP15 LPIN1 PRODH2 UGT2B15 FBN1 PRR36 COL25A1 GFRA3 TFDP3 DEFB113 FAM131A ACMSD YJEFN3 KCNJ5 RAB29 GGACT CHRNG MALRD1 KLK12 CREB3L3 TEX11 BCL2L14 MS4A18 SERPINB4 CCDC175 SOST CELA3B MTNR1A CES5A DNAI2 GUCA2B EFNB3 PLCD4 CCDC73 ZCCHC12 SNAI3 TCN2 PKD2L2 SPEM3 PGPEP1 BTNL8 SPATA12 SLC26A8 CPNE7 CD207 IL10 PI15 VILL SLC17A3 DRAM1 HOXB13 MEDAG SLC4A1 MSRB1 SERPINB11 SMIM40 SESN2 RNF152 TM4SF5 HAND2 MYL11 TBATA ITLN1 STAP1 IL38 B3GNT8 MAPK12 HGFAC SLC26A2 MCCD1 CDO1 MYRFL ARAP3 PTF1A GPR137B VTN FOLR3 FMO1 TMEM190 ZNF280A RANBP17 SCEL HRH3 CLTCL1 IP6K3 KCNG2 CLEC2D NPHS2 PITX1 KLB GPRC6A BHMT2 HNF1B PIPOX TACR1 UTS2 FHAD1 MYL7 CD80 FOXB2 KRT14 CST9 C1QTNF12 AQP2 CASR SCGB3A2 PGAM2 GJA5 PNLIPRP1 NTMT2 FZD10 MSTN TMEM52 PINLYP ADAMTS3 DCDC2C KISS1 CCDC198 SPATA31D1 SUGCT FGF4 RGL3 PRDM6 HHIP KCNJ1 MBIP CLDN17 SULT1B1 C6 HOXD13 GPR153 TMEM212 CRTAC1 TREML2 CLEC1A ACOT6 PYY ICAM1 PSRC1 CDX1 SEMA3D PLEKHS1 POU4F3 LRTOMT FABP1 EBF2 ADIPOQ SHISA7 CR2 PSAPL1 PDILT RAMP3 SORBS2 SFXN1 SYNPO2 PTPN21 PNCK PHEX SLC2A7 SLC25A15 CPA1 CLMP ADGB FOXF1 ACACA HDAC6 TEX50 CRLF1 AQP6 GZMK POU4F2 DPYS SH2B2 GBX1 TBX18 MOCS1 FETUB RP1L1 HOGA1 MYOZ3 EPAS1 SAA2 ELOA2 RORB ATOH1 EBF1 RHOBTB1 MSRA SLC52A1 CTSV SLC35D3 BACE2 RGS18 KIF12 MOCOS GOLT1A SULT1E1 HMBOX1 GJB7 CUZD1 EBI3 MS4A15 DEFB125 ZFAT MAFA PLAC1 TREML4 LRRC74A GIPC3 SLC13A3 IL21 MYBPH FEV XIRP1 GALK1 FGFBP1 LRRC10 DNAAF6 ARRDC5 HOXD3 SLC6A5 PNMA5 CDH13 OVCH1 SLC49A3 OTC CCDC83 SPINK1 SLC39A8 PFKFB4 ME1 TMEM132D POU6F2 SNTN URAD NEUROD6 BCL2L15 AADACL3 CCDC92B CCDC170 PAGE4 MYLK3 SPOCD1 CTXN1 FABP6 RNF186 DGAT2 KCNA7 GSC GFPT2 SHBG METTL21C MYL1 SAGE1 RAI2 SLC36A3 TNMD ST6GALNAC1 ACSBG2 BEST3 GPAM RTP3 FTCD SYPL2 MYBL1 MC3R PAX4 UGT1A9 SLC7A8 TPSG1 CFAP206 MYBPC3 PAH GLYAT SYT5 IYD CD19 SLC18A1 TMEM125 PHKB PRRT4 PBLD PPP1R14D ECSCR CBLC SLC12A1 SIX1 LVRN GRIK5 SI PLS1 TNFAIP8 SLC7A10 KLF18 CAPN3 SYT6 AZGP1 LGALS12 PITX2 CA3 ASB5 NECTIN4 LECT2 YBX3 COL14A1 PRM3 OVOL3 ETV2 GMNC ACTC1 NOXO1 CELA1 MST1 CD1D CSN2 TEKT1 TTC6 SLAMF1 TMEM150A ANXA9 TESPA1 NR5A1 XDH CYP2C8 OLFM4 OTOL1 STC1 ARL5C THRSP PXMP2 MYB POU2F2 SPMIP11 PHKA1 IL26 TFF3 ANKRD23 R3HDML ARMC3 RBP3 ECT2L DDIT4L SLC4A9 TUBAL3 SLC30A3 TNNT3 ZAR1 ANGPTL3 HMX2 POPDC2 AQP12B SPINK13 ELSPBP1 PHTF2 HBE1 OTOA CLDN3 ANXA3 DHRS11 FMO5 VCAM1 FABP4 SLC22A7 SCARA5 MYO1A CASP14 LYZ COL1A1 SLC7A13 BTBD16 THBD NPC2 PRDM13 VSIG10L2 BCO2 TSPAN8 GLRA1 UPK3BL2 USP13 SCIN TPMT ENPP6 CHRND RPE65 SLC5A2 ANKRD1 BSPH1 CATSPERD SHISAL1 IL3 SLC6A13 HKDC1 TMIGD2 NEUROG2 FEZF2 CETP GP2 PCARE SLC22A16 KRT15 MAT1A TIGIT CFP CNR2 PAX2 TDRD12 DHTKD1 NPHS1 DNASE1 PLB1 TSGA10IP HAVCR1 CXCR6 CDH15 TRIML1 CLDN14 LPO CD1C HAL CXCR5 PPARG DYNLT4 FHL1 IL2RA SLAMF6 PTPRH LHX5 ASCL3 CACNA1S CRYGD ZNF648 IKZF3 FAM237A ABCC6 PXDNL LEUTX TAFA4 HSD3B2 RNF212B UPK2 FSHB TMPRSS15 GCM2 SMIM28 CEACAM5 GFY JPH2 NAT8 SAPCD2 GPR88 TMEM52B IGFL3 FHL2 KCNJ13 PLA2G10 STAP2 MYH2 HCAR1 PLAAT4 STARD5 GPR146 BEST2 DCXR TNNC2 GUCY2C UCP3 GAST CCDC134 EFCAB10 ECHDC1 MYOD1 TTPA CFAP45 RETNLB HBD FABP9 ZBBX KRT5 ABCB1 CD72 STRIT1 ACACB SFXN2 LMOD3 PIWIL3 TBX20 AQP10 AADAC GCG VWA5B1 PALM3 DDX53 CLDN7 MMP1 GALM MOGAT3 B4GALNT2 ASB9 KCNJ15 LRRC52 LRRC75A ACTG2 PRKG1 BRICD5 IGFALS ERICH6 HOXC12 SERPINI2 SIX4 CDKN2C MYOZ1 C4BPA FCN3 IRX4 CPO PLA2G1B SFTA2 POF1B SBK2 GRIA1 AQP8 KRT34 HTR3B GYS2 FER1L6 MINAR1 ADGRB2 DCDC2 NKX2-1 ATP6V1G3 SLC22A1 CPM SMIM34 CCN4 INMT PITX3 PKHD1 CD163 DMGDH DNMT3L KBTBD12 IGSF9 AGTR2 TNS4 ECHS1 PAPLN ACAA2 OR51F2 ID1 CLDN16 ARHGAP40 MME CEACAM20 ATP13A5 SP140 DPF1 CLEC17A GALNT5 EFCC1 ZSCAN2 FAM184B SLC2A11 TSHR CFAP100 PTH1R FCGBP ADGRE1 KRT2 LAMP3 LAMP5 CHRNA2 RGS4 PPY UGT3A2 NPTX2 CYLC2 CCL15 DOC2B MAGEB1 LTK AK1 CCDC33 GPX3 MRAP CA2 KCNK16 F11 TMEM38A ANKRD65 SEPTIN1 TMED6 KRTDAP CXCL10 LHX8

Column: mmc13.xlsx-Sheet1-List_of_tissue-specific_ASE_genes_identified_by_MBASED
Genes (1882): TRPS1 NDUFB9 BOLL F2RL1 FZD10 ST6GALNAC1 HACD1 ZNF432 RGS12 PI15 BICDL2 ARMH1 MS4A6E RAC3 HMGN3 CILP RALGDS CEACAM3 WDR64 CPEB1 CLPS KCNA5 SLC4A1 MOCS3 SLC22A11 ZSCAN22 LRP1B INPP5J LRP12 TMEM115 DYNLT5 ATXN7L3B ZNF750 NCK1 NUDT16 FGF9 KIR3DL2 ADGRG3 PDLIM7 CFAP100 MACROD2 JCAD OPA3 RPA3 MIGA1 PTGER2 PCDHB15 KRT18 CPSF7 POLN ODF2 DUSP14 PLIN5 AVP SNX33 CABYR RUNX1T1 PTPRD KIAA1755 PSMC6 PTK2 SOHLH2 WDR93 TIMP4 B3GALT2 RCOR2 GAD1 DEAF1 SLC45A1 MSS51 FA2H RUMY1 FTO TSPAN16 WNT9B B3GNT5 LRRC34 COLEC11 PAX5 HNRNPUL2 ITM2B PAX6 SIGIRR CCDC183 PGF TCFL5 B3GNT6 RPE65 FCRL4 MAP3K10 SLC2A9 CTCF SIRT6 KHDRBS1 PLAA WIPI1 SPSB1 TNFSF4 MOB1B CBX1 PRAM1 LDHAL6A SFTPD ERICH2 TBX19 ADM2 TDP1 SAPCD2 HSPA6 SIPA1 DMGDH ARL14 MYH15 FGD6 ORAI2 RFX2 PIMREG IGFN1 GCM2 ACP7 SPG21 CLPSL2 ERFE ZNF789 PGC GMPPB NLRP11 MYBL2 AK5 AFM ORM1 RBP2 PLCD1 ATXN7L2 SYCP2 PPP1R35 ACTR3B CPS1 CWC15 FNDC5 IGLON5 HTR1D TCL1A TBK1 MAP6D1 TLCD3A TMPRSS4 HTR1F MRGPRG CTSW CASS4 ENKD1 GAL3ST3 DHX30 TRIM15 SCAND3 TIMD4 RNF11 PRX ST3GAL3 SMIM13 ANKRD22 MYH4 EFCAB11 ST8SIA2 EPOR TRIM56 PIP OXLD1 KDF1 CENPA SCAND1 MLF1 EFNA4 MRPS26 MTRES1 FAM163A TIMM10 KRT16 EGLN3 PDXDC1 ADH6 TSPAN1 CHRNB2 LMAN1L PAQR7 PCDH15 TBX18 LHX1 TOP2B TRAF7 ZKSCAN4 MYL3 CBR3 SMAD7 SGCA E2F8 EFCAB12 ATP2A1 TIPE2 SBK2 MFSD2A GATA3 SERPINB7 TAF5 VAT1L TMEM236 GNAT2 CSF3 ATOH1 PNPLA1 SH2D6 TRPM5 DBX2 WDR97 CLDN1 CCR7 ZNF573 OLFM3 FOXK2 AGR3 NXPH4 CFL1 TDG PARD6G CNR1 TMEM132D ARHGAP40 SH3BGRL3 MUC15 BPIFB3 RRP15 PPM1G PLGRKT UPB1 APOC2 DDX43 FHAD1 SPC24 ANGPTL1 DNTTIP1 TNRC6C PRSS16 ISM2 MRPS35 SCIMP CDCA4 CLCN1 ADAMTS16 NKAIN2 TLR3 PAMR1 TRIR GATA5 MYH2 ZNF263 DNAL1 RPL39L HGF STRN3 CHODL PRRG2 UBR3 TRIM17 AQP6 OXTR ANKLE1 MICU2 SAA2 SMAD9 CFAP57 YARS2 GRID2IP LSM7 XKR7 CREG1 SBK1 IVNS1ABP RPP21 PGBD4 SACK1D NRM ACMSD APOBEC3G MUC3A FGFRL1 CORO1B FAM76A PRAP1 MAPRE3 BMP2 MRPL27 NFE2 CNTNAP4 EFCAB6 TMOD1 PURA SLC29A3 ZC3H3 PACRG ZIC4 IHO1 IL23A ATG9B SIGLEC5 LVRN TCP11L2 SFTPA1 RFX4 CPT1C ABRACL STAB1 ADAM32 ZNF527 ATP13A2 ADAMTS8 PGAM2 NDST1 TTPA ZP3 MYLK2 EPPK1 FAM81B MTHFSD TTC4 MAD2L2 PHC3 PAIP2 PLK4 CLEC4D AGBL2 TAF7 SERPINA6 HOXA3 PSMD4 COPG1 TRIQK FAM117A PHF7 FNDC1 JCHAIN KCNH2 EIF2AK4 LLPH CDH16 NPY CBLN1 TOMM40 OTOP3 DTNBP1 F2RL2 LRRC45 LRRC10 FTCD ZW10 MC4R CDC42EP1 TMEM151B WDTC1 HOGA1 MSL1 HPDL RTBDN PUS7L REN MAT1A RAB32 MUC16 SIGLEC1 OXSR1 KCTD14 LHPP ABRAXAS1 MYO1G BMPER CLDN8 PRLHR RGS8 TMEM201 COL5A2 RHCG OSTM1 SLA2 CA3 THOC7 ANO9 GPR37 TRIM66 STX11 ADAM12 NRL SFTPC SLC25A34 TARBP2 KLHL33 KIF7 GPR162 TGM7 PPY CDC7 PM20D1 SERPINA10 RBPJL ZNF385D PABPC3 OST4 PF4V1 AGBL4 MGAM2 RPRML KRT19 MMP17 LYSET HEPACAM KMT5B ANKRD17 ACTN3 WBP2NL PTGIR TUBB1 NSG1 ESYT3 COL1A2 CBLC PCOLCE GNAI2 QRFPR PLEKHG6 CERS6 CCR3 HEATR4 TEX12 TIMCC GRIP1 CASQ1 ACTRT3 KCNJ14 UNC119B ARMH2 CCL8 RAD54B PPID MAGEF1 CFAP144 PHF24 PLA2G12B RIMS1 KCNK5 ZSCAN31 TJP3 FAM24B SPAG6 TNK1 INPP5E ACTL6B KNG1 THAP1 ATP6V0A4 SCEL RTP1 KDM4E SALL3 PUM2 SULT1E1 IGFL3 SV2C ECSIT BRD8 TM9SF4 INHBA CRIP3 TSHZ1 KBTBD13 ARID1A ESRP2 TEX29 HSD17B13 ARMH3 NDUFAF8 FGFBP1 SACK1H TIGD6 SAE1 UBLCP1 S100A12 IK MOGAT3 PPWD1 HSPB8 TCTA STT3A DNMT3A PEX14 SLC12A9 ATP5ME SMARCE1 PPCDC TOX4 XRCC4 TRABD2B TTLL4 INTS8 SYT6 MEX3A SCGB1A1 TRHR ELL3 RPL7A CA6 ENTREP3 AREL1 CCL20 ABI1 UBASH3A C8A CCDC3 NDUFAF2 KCNH7 DAPP1 CCDC38 BANF1 GLYAT ELAC1 ZNF281 ADAMTSL2 RAB24 PRDX5 FAM161A PLXNA1 DEPDC1 SLC7A13 SLC35F4 RASGRP1 GGNBP2 NCKIPSD SLC75A1 GABRB1 NME3 TRIM55 CMKLR2 AZGP1 NOS1 NUDT22 HGH1 RRAGA SLC16A4 DPPA2 CIRSR ASTN2 HOXA4 NDUFB8 KL STIL OLFM2 SPATA2L RAG1 CCL15 TLE2 LRP3 PROC TBP IFNE DCLRE1B FZD7 FBXO16 FSTL4 PDAP1 TNFRSF13C DDHD2 PNMA8B SLC52A2 SEMA3F NEURL3 CPA1 FXYD4 ZNF497 SP9 PCSK9 ARHGEF39 THOC5 TMEM233 SYNJ1 NFKB1 EVA1C EMSY ASCL2 SPEF1 IRF1 NXNL2 CD164L2 NLGN1 VASN PRKAG3 YPEL3 GSTCD RSPO3 MYH13 FOXRED1 TBXA2R ABHD17C DOK2 CYTL1 PPP2CB METTL21C DNAJB4 ABCB4 SLC37A2 PTX4 INSRR RNPEP DCXR CDCA5 DONSON DLX6 PPFIA3 RBM23 ZNF598 PHETA2 ICAM1 BOLA2B LY6H SYNPO2L GPR26 CCNB1 LYRM2 MIPOL1 TMEM39A SP2 IGFL1 MCRIP1 NLK BPI GJB7 GNA15 BRINP3 SFTA2 PIGW MED10 ODAD2 TADA3 CIAO2A IFT25 LOXHD1 HVCN1 ZNF341 NFATC2 HOXB6 ZNF777 REELD1 CSMD3 SSC4D KLF2 ELFN2 ANGPTL5 TBCCD1 GPR83 DACT3 PTF1A CDC26 RPL7 ZBED2 RPP25 CCDC85B COASY ZBTB47 TTBK1 HIF1A TBX21 RWDD2A UBE2I SENP8 FGF6 YJEFN3 MNMIP1 TRAF3 PDE6C BTG3 ZNF835 SLC33A2 DDX27 GPR146 TMEM17 SPINK6 B4GALT7 USP3 RASL10A SLC34A2 FJX1 ABCC2 TONSL CLDN19 TEKT2 PRPH DHPS PKLR TRIM36 MEP1B DAD1 PRSS33 MASTL IFT56 GPR171 STRIP1 TMEM92 SCUBE3 BUB1 CLSPN FAM53A FKBP1A SFTPB SLC35A3 CPA5 SLC22A9 TTC7B SSU72 FAT2 HHLA2 AKIP1 TNS4 CDH4 VWA3A MAF1 MYBPC3 PSMD9 FPR2 CCDC150 VGF TMEM272 LRRC4B SAMTOR TOPBP1 ERC2 NOX5 TRIM47 SLC4A2 VTCN1 PRPF18 ATP6V1B1 NIPAL1 SEPTIN3 KNTC1 MYL5 SLC16A12 ALG14 PPP2R2C CAPN9 FKBP7 TRAF2 TMEFF2 SVEP1 WNT7B ARPC5L ADAM11 PTPRU STRAP DEXI UGT3A2 ADGRB2 MGARP APOA4 DGAT1 PNKP BATF3 NDUFAF3 HYAL3 MYL1 FCRL2 UBXN1 TMEM200A PEF1 ADAMTS3 TMED2 B3GNT3 MON1A TRIM62 FCRL1 PARPBP PIK3C2G KCNE1 BNC2 VSTM5 SGO2 GFER DUS2 FLT3 TMEM174 AOC1 FHDC1 EVA1A FPR1 STX1A SYPL2 SETD6 CALML3 TRIM31 DYRK4 STK32B TMEM121B ZNF264 TICRR GPRC5D OPRD1 SEC14L4 NPAP1 KATNB1 GUCY2C CARTPT HAVCR1 STAC GIGYF2 ALDH16A1 CDH11 KLRF1 SURF2 ANKRD40CL RFNG HOOK2 TCEANC2 LHFPL2 EME2 ZNF354B IDO2 RETN NPY5R KLRF2 HEPN1 TRIM67 FAM43A RUNDC3A KBTBD8 GNB2 USP1 PXDNL MYRFL ZNF556 MATCAP2 SLC26A1 ANKRD2 CASR SCRT1 PRF1 PYCR3 IL17F ADPRHL1 GRPEL2 EVI2B INSC STXBP5L EPB42 ABCG8 HSCB TAGLN3 RPS27L MAPK13 PRKRA FAAP100 CLEC6A PSTPIP1 AP2A1 CA11 LDLRAD3 SH3BP1 NR5A1 CHST4 TBATA RGCC PIANP SMIM34 ZFYVE28 SLC6A16 PDE6H CIBAR2 EPGN ABO OSR2 DNAJC28 MCRS1 SACK1F GP1BB CA1 FBXL20 SLAMF7 SLC5A10 RAB10 PPP1R16A PKN1 SLC34A1 CATSPERB GCM1 NRG2 MLLT3 MIB2 IL18RAP PRIMA1 MAD2L1 FRS3 MMP15 RRM1 CEACAM20 ACP5 RARA IRX3 LIN9 FAM167B AURKB TDO2 EMX1 PLB1 CDH15 DNAH5 TMEM255B BTBD16 HCAR1 VDAC2 RNF220 SERPINI2 CARNMT1 SNTG1 PCBP3 MEP1A PROKR1 LRIT3 VMP1 BAIAP2L2 GALNT14 CNGB1 KCNS1 WDR55 EMC2 CHAC1 KCNA7 CEACAM5 TRIM54 IKZF1 ZNF10 FGD3 C1QTNF5 CC2D2B ZNF367 HMGXB4 XTBD1 RASAL2 MRPS9 NR2C2AP MFSD12 CPO HR SNX14 ZSWIM1 CFAP184 ORMDL2 DKKL1 AMZ1 CGAS DERL3 CCDC81 CD80 RGS19 CRABP1 SERP2 ZDHHC4 HOXD8 ZIC2 FAM20C CCN6 HK3 REG4 CACNG1 ADAMTS13 TMOD4 KLF14 SLC17A1 PHRF1 DEGS2 GPR132 TOMM20 SWI5 PIN1 TACC3 SCN3A GNG11 CLTB S1PR2 BCL2A1 PAH PLLP LRRC17 EDN3 MAB21L3 KCNV1 SLC12A8 ALG8 CLEC14A CACNG6 XPO1 PLEKHD1 SOCS5 RIBC2 NXPH1 ADRB2 BMERB1 TMEM171 CELA3B BMP4 EPN3 GLP2R TSLIG1 ROS1 GAL3ST2 SPNS3 GTF3C4 LMO1 SLC6A18 SLC36A2 INHA FREM3 OTULINL GAL3ST4 PPARG CYTIP ANXA13 HDAC5 GABRG2 CCDC71L TMEM212 TMC5 ALX4 GATA2 FABP2 BTLA SLC25A32 BATF ICA1L PLEK2 ECI1 NEU4 MYL11 IL17REL BRINP1 SNRNP40 DOC2A SIAH1 SULT2A1 RP1 LRRC23 CDH23 TSC22D4 OPRL1 SRSF12 LYPD8 KCNJ12 CCDC33 SERPINC1 ELOVL7 SEMG1 OLFM4 ZNF410 AGXT CAMK2N1 BMPR2 ZNF154 MYL7 DCAF7 TGFBR3L APOB GPR135 ZNF362 LGR6 TECTB CHN1 HIC2 LRRC3 IL12RB2 PRR29 MSX1 POLR2B ODC1 EPS8L3 RET CRISPLD1 S100A6 CARD10 PNPLA2 FER1L6 TRIM71 FBXL19 ATRNL1 CLDN4 MANEAL TENT4A TRPV4 KLHL36 NMBR HOXB9 SERPINB2 ODF4 HCST BAG4 KHSRP BARHL2 LIPN ATP5F1B ASIC3 YTHDF2 ARHGAP25 NAT14 BEST4 MEGF6 ZNRD2 INS BPIFB1 TG MEFV HIPK4 TOP1 RAE1 KIF18A PCARE HSD17B2 CCDC71 CCDC148 ZDHHC5 TM4SF20 RPL5 QTGAL LRAT CPAMD8 IL27RA CTLA4 TBXAS1 FLG SFI1 PAM16 TRIB3 APOC4 SETDB2 PARS2 MED13 GORASP2 NSUN6 SMTNL2 CDCA2 CDKN2C TUBG1 TRIM28 DAO SNAI3 PIDD1 LRRIQ3 CCKAR SEC61G ZNF677 SDF4 RAPSN AGBL1 SLC6A5 ARVCF FLACC1 KATNAL2 INSYN2B SLC7A11 MAP7D1 SI CLDN18 AMIGO3 WT1 CAAP1 CSRP1 MOGAT2 EPS8L1 YBX3 ASCL1 CLPB NSUN5 CRYBA2 SUPT3H FOS EN2 SMIM24 AIDA THRA ATP6V0C EFNA1 ST3GAL2 VSTM2B KDSR PHOSPHO1 ANKRD1 ATP6V0D2 CIDEA GZMK SERPINE1 OXER1 PTAFR TNFSF9 CCDC40 POLR2H SF3B2 ADD2 NNT PDE3B REEP4 SCGB3A2 RNF186 ERI3 DEPDC1B ITIH1 IRX5 RFPL1 PA2G4 MCEMP1 ANTXRL RND2 CXCL1 FES ING1 LMNTD2 AQP5 TRARG1 ESPN MYT1 SPAAR TTYH3 BNIP5 ZNF425 ROBO4 PHYHIPL JAG2 KRT20 DOCK7 SALL2 TPD52L1 PDPK1 DAW1 CCT6B NPHS2 RHOQ TRAK2 CRYGD GRID1 FXYD7 GLG1 DBF4 SERPINA4 LRTM3 ZNF552 DNAJC16 DUSP2 PAEP RAB5B HS3ST3A1 GNPDA2 MOSPD3 HMX2 KDELR3 FAM229B NOL9 USP42 PCDH8 MOGS HRK EXOC6B RAB11B TSHR CLPX MTA2 CD3E ZNF850 SYT8 KCNK17 LYRM7 DENND6B ADAD1 MTCL1 ZNF646 CPSF4L ADH7 TDRD12 NFKB2 LSR MTNR1A ZC3H12D RND1 SPCS1 CFAP53 OSCAR UCP3 PSD RXFP1 CARD14 MRPL1 OTX1 ECE1 CRIP1 GALR1 HTR5A COPZ1 H3C1 OSM JAK3 TBX15 NAT16 AKAP8 MMP7 KCNH5 CCDC63 NUMA1 ADARB2 MAB21L2 LEF1 ESPNL TMEM95 C1QTNF4 POLR3H CHIT1 SLC6A9 ELP6 SLC16A6 TUT1 SLC5A8 SASS6 TK1 ELAVL4 FXYD2 LY6L UNC93B1 CLEC11A LIPT1 MYOT UBE2D2 CABP5 SLC26A3 IHH SRFBP1 ACD GTPBP3 SLC2A6 ATP6V1G3 ASH2L HCN4 HRG SLC34A3 KBTBD3 HOXD9 MMP1 STEAP1 MAJIN COL22A1 NOTUM ZNF814 NLRP12 TPH1 ZC3H4 CAPRIN1 PLEKHG7 GUCA2B CHRNA10 ST8SIA5 COL11A1 WDCP CFAP36 AGTPBP1 IL36R IMMP2L SLC22A6 RELB OCIAD2 GC CRHR1 CD28 DNAJC21 CNR2 CARMIL3 TRIM40 BLVRB PKD1L2 ASXL3 UST CDC25C ABCF3 HAUS5 BARD1 GADL1 ZNF660 ANKRD34B TTC9B EPHB3 KCNK16 TRPC6 DUOX2 ANAPC13 B3GNT4 POPDC3 NEGR1 P3H1 SCN5A NMB CLP1 SYCN CDRT4 MATN4 OXGR1 GVQW3 TNNI1 TRPC4 ANGPTL8 TM6SF2 ZMYND11 ACTA1 MDGA1 RXRB TSFM TSR3 ADGB MCAT RNF145 SACK1G CASZ1 SMARCD2 DTNB GPR35 SERPIND1 ENGASE F11 DCLK3 CPSF6 PACS1 TAF1D TRPV6 KCNK2 SERPINB4 NR3C2 STAC3 ISX OPN3 EMC7 NDUFS4 ABHD15 TGFBI FERMT3 MRGPRE HNRNPD GCLC PRKG2 XPNPEP1 DNAJC30 SPINK1 HS3ST5 TRMT6 SLC28A2 FKBP3 CD74 DTWD2 PTX3 MAPK15 DNAJC5G SORCS2 ANKDD1A FOLR3 GAREM2 FOXI1 ESRRB ROM1 SALL4 DIS3L2 ESR2 EXO1 SND1 CNIH2 ZNF483 SLC6A11 FSCN1 PCP4 IL10 PAK4 UNC5A MMP3 MORC3 SYT14 PCDHB2 CASP8AP2 LMOD1 TRAPPC6A ALOX5 FRMPD1 SVBP MAN2B1 RAB11FIP5 TRIT1 CSK RNF13 CMTM1 BBS4 TIAM2 STC1 ALDH8A1 HPS6 KRT23 PSMB1 SULT2B1 FASTKD3 PEX12 EPYC TTK GABRP THOC1 SPTSSB ZBTB24 SEPTIN2 SLC23A1 ARHGEF38 RO60 PLD5 AADAT MSANTD4 TMPRSS15 ADAMTS4 KIF11 CTR9 MAFA GJA9 PTGES TRPC7 EXOC1L TACR3 H1-4 KCNJ5 GRIN3A ZNF831 ESRP1 ZBED8L FAM3D TOMM7 MRPS28 CLK2 CDH17 DCT GTF2H4 TAF6 HASPIN POLE2 MEGF10 RRH CALY NREP SUCLG1 THAP7 GRID2 IQGAP3 DNAJC17 FMN2 ESM1 BRSK2 HTRA4 ZSCAN9 LRRTM1 ZNF48 HOXC8 CTRB2 ZNF12 B4GALNT2 GBA2 TCEA2 HOXD1 L3MBTL2 BEND3 IL33 PAX8 MYO1A HBP1 MS4A18 PCLO BOC IL5RA SUCO CDX2 CA10 ACHE ETS2 CD300H CATSPERE MOB3A USP34 SULT1B1 CCDC42 STAP2 SLC24A3 TTC24 PHOX2A DGKI SLC27A6 EPHB1 ST8SIA3 CFAP61 SRCAP EVI5L NANOS1 GAP43 CCDC117 CCDC34 GINS2 PIGM GMCL1 SERP1 CNOT9 SPRTN SMIM3 SP7 TOMM22 LETM2 DSTN CHST5 GAL3ST1 HSP90AB1 PLA2G2F MXD4 MYPOP CRABP2 F2 SLC22A1 SPTBN2 UMOD MYH3 SLC23A3 ARCN1 GNB1L TNNI3 BRCA2 LIAS VWDE SPAG17 TCL1B PCMT1 GSC RBM44 DCAF6 ZNF878 HSH2D RSPO1 NAA20 IGFBP1 IL21 GRM8 SMIM41 NR1I2 MAPK12 KCND3 FOXRED2 ZNF74 MYBPH NOXA1 TRIM10 CAPN12 RIMS4 CTXN1 UBOX5 TMEM52 HMGN2 RAB22A CCL26 SMCO2 NFATC3 AFP IER2 EPHA6 PSMD6 COQ8B OTOGL PRR5 ALKBH4 CABP7 RNF41 LRRC28 GET4 OASL CACNG3 GRHL2 SLC22A13 ANKRD63 CPNE5 ANO7 FHIP1A KCNJ13 ODAPH HGD VGLL2 FOXL1 MCHR2 ST14 NPM3 KCNT2 CEBPG EFCAB14 ACOT12 ACSM4 ANKRD65 EXOSC4 NUDT1 FUOM WNK4 IL1A SDK2 GNAI1 GHRHR MSC KERA SLAIN1 SOST PSMD8 CHPF2 FBXO33 ZFP28 CELA1 LAMB4 CAGE1 UBAP1 FNDC4 SHISA3 PSMB5 SDC4 IL17RA GEMIN4 LDHC TMEM116 PELI1 GLI2 UTS2R MMP24OS FBLN7 LRRC10B QTRT1 CHRM1 HENMT1 DOHH USP18 NCF1 STAT4 SPACA3 HEBP2 TFAP2B CCDC90B ATAD5 TMEM45A MED27 TNFRSF8 ZNF346 MROH6 CCDC177 SUGT1 PLAUR FAP RPP40 ADAMTS19 IQUB TMEM150A KCNN2 AFTPH GPA33 STPG1 ART4 S100P KCNG3 TPRN PPP1R1A PAPPA2 FAM162B FUT9 ENKUR HSD3B2 SULT4A1 P2RY14 TREM2 GFI1 CAPN8 ZC2HC1C RTN4IP1 RGS10 CEPT1 DNAH1 SLC35D3 RIPOR1 CROCC2 TMC1 PTPRN PPIE YWHAH IFT81 CHKB PYGL NTMT2 CSNK2A2 XPNPEP3 TFF3 MSTN UTS2B BEST3 SAA4 IL22RA2 SHH ADCY3 DCAF16 GPRIN1 OSTN ZNF623 NPFFR2 SLC2A7 EPHA2 SSTR1 SLITRK5 ZBTB42 DNAH8 FABP3 ATP4A SIX1 NKX6-1 NRBP2 ABCB8 ROR2 SLC29A2 MLXIPL DNAJC14 SLC6A1 CSNK1G2 MAP3K6 POU6F2 ATP5MF GATA4 ZDHHC12 HELB RHOD CLEC10A ZNF852 ZYG11A TRIML2 IRF2BPL NDUFS6 CCDC190 HACE1 MRPL17 KYNU DRD5 ACACA FBRSL1 ZNF883 KIF20B SELENOV LRRC74A TTLL6 IFFO2 DNAJA2 IKBKE TNFAIP3 PRODH2 PIWIL2 ZNF132 CFAP45 HYDIN SLC22A8 SHBG PEX6 ABCA2 F10 OTUB1 PLPPR4 SYCP2L NIBAN3 AS3MT PNRC1 SAMD15 GIMAP2 GJB3 ZBTB3 PHF5A ACADSB SLC22A12 ST8SIA6 AQP12B TMPRSS2 PMEL ATRIP LGALSL PASK
